Paper: PMC12423326
Gene lists read by software from the paper's tables and supplementary files (Rummagene). Names were converted to human gene symbols, whatever the organism studied; row order is not kept.

Column: 44321_2025_275_MOESM1_ESM.docx-0-Gene
Genes (40): MINAR2, CEACAM16, S1PR2, MSRB3, LHFPL5, ILDR1, BSND, SPNS2, AIFM1, GJB2, NARS2, CABP2, ELMOD3, GRAP, LMX1A, CIB2, COCH, TBC1D24, LRTOMT, TMPRSS3, WBP2, CLDN14, SERPINB6, RDX, SYNE4, PRPS1, PJVK, POU3F4, MPZL2, GRXCR2, GJB6, GRXCR1, CDC14A, TMIE, CLDN9, MARVELD2, ESRRB, KARS1, DCDC2, SLC22A4

Column: 44321_2025_275_MOESM1_ESM.docx-0-Deafness_form
Genes (35): GRAP, PJVK, MSRB3, LMX1A, ILDR1, SPNS2, CLDN9, CEACAM16, POU3F4, SYNE4, CIB2, NARS2, LRTOMT, KARS1, CABP2, SERPINB6, GJB2, BSND, WBP2, TMPRSS3, COCH, PRPS1, S1PR2, GRXCR1, DCDC2, SLC22A4, TBC1D24, GJB6, GRXCR2, MARVELD2, CLDN14, RDX, MPZL2, AIFM1, ELMOD3
